Source: Rummagene, which extracts columns of genes from supplementary tables. Genes are given as human symbols even where the study used another organism, and not in the table's order.

Genes (8): A2M, BGN, CDH13, CPE, FMOD, SFRP4, SRGN, TINAGL1
Column: 12967_2024_4963_MOESM5_ESM.docx-0-Unnamed_0

Genes (15): A2M, ADAMTS8, CCL2, CHI3L1, CHRDL2, CLU, FLNC, GLUL, LAMA4, LAMA5, MFAP5, PODN, THY1, TINAGL1, TNFRSF11B
Column: 12967_2024_4963_MOESM6_ESM.docx-0-Unnamed_0

Paper: PMC10868052
